Source: Rummagene, which extracts columns of genes from supplementary tables. Genes are given as human symbols even where the study used another organism, and not in the table's order.

Genes (772): A1BG, ABHD14B, ACO2, ACP1, ACP5, ACTR3, ADAM28, ADD3, ADI1, ADIRF, ADRM1, AIP, AK6, AKAP13, AKR1A1, AKR1B1, ALDOA, ALDOB, ALOX5AP, ANKRD49, ANXA2, ANXA5, ANXA6, AP1S1, AP2S1, APOBEC3G, APOC1, APOE, APP, AREG, ARF4, ARF6, ARGLU1, ARHGAP24, ARHGAP5, ARHGDIB, ARID4B, ARID5B, ARL2, ARL4A, ARL5A, ARL6IP1, ARL6IP5, ARL6IP6, ARMCX3, ARPC1B, ARRDC3, ASH1L, ATM, ATP1B3, ATP2B1, ATP5F1B, ATP5F1C, ATP5F1D, ATP5IF1, ATP5MC1, ATP5MC2, ATP5MF, ATP5MK, ATP5PB, ATP6V0D1, ATP6V0E1, ATP6V1A, ATP6V1G1, ATRX, B2M, BAG1, BASP1, BAX, BCL2A1, BET1, BEX3, BIRC3, BLOC1S2, BRD2, BRI3, BRK1, BST2, BTF3, BTG1, BTK, BTN3A2, BUD31, BZW1, BZW2, C11orf58, C12orf57, C18orf32, C19orf25, C1orf162, C1orf56, CALM1, CAPZB, CARD16, CCDC107, CCDC124, CCDC32, CCDC57, CCL3, CCNG1, CCT4, CCT6A, CCT7, CD40, CD53, CD55, CD69, CD79B, CD83, CD9, CDC123, CDC40, CDKN1B, CENPC, CGGBP1, CHCHD10, CHCHD2, CHD9, CHLSN, CHMP2A, CHURC1, CIAO2B, CIRBP, CIRSR, CKLF, CLDND1, CLEC2D, CLNS1A, CLU, CMTM6, COMMD6, COMMD8, COPE, CORO1A, COX16, COX6C, COX7B, CPNE1, CPNE5, CREBRF, CRELD2, CRIP1, CRYAB, CSDE1, CSNK1A1, CST3, CSTB, CTBP1, CTSD, CTSH, CTSS, CXCR4, CXXC5, CYB561A3, CYB5R4, CYBB, CYBC1, CYC1, CYCS, CYRIB, CYSTM1, CYTIP, DBI, DBNL, DDOST, DDT, DDX1, DDX21, DDX24, DDX3Y, DDX5, DEFB1, DEK, DERL3, DHPS, DMAC1, DNAJA1, DNAJC19, DNAJC2, DPP7, DUSP1, DUSP2, DUSP23, EAF2, EAPP, ECHDC1, EEF2, EFCAB14, EID1, EIF1, EIF1AY, EIF2AK2, EIF2S2, EIF2S3, EIF3D, EIF3E, EIF3F, EIF3G, EIF3I, EIF3J, EIF3M, EIF4A2, EIF5A, ELF1, ELOB, ELOC, ELOF1, ELP5, EMC6, EML4, EMP3, ERICH1, ETFA, ETFB, EVI2B, EVL, FAM162A, FAM174C, FAM32A, FAM3C, FCMR, FKBP8, FNBP1, FOS, FOSB, FOXP1, FXYD2, FXYD4, FYTTD1, GADD45B, GADD45GIP1, GATM, GCA, GGNBP2, GHITM, GLRX, GLS, GMFG, GNG5, GNL3, GPBP1, GPR183, GPX4, GRN, GSTP1, GTF2B, GTF2H5, GTF2I, GTF3A, GTF3C6, GYPC, H1-2, H2AZ1, H2AZ2, H3-3A, HAX1, HCST, HDAC1, HERPUD1, HIBADH, HIGD1A, HIKESHI, HINT1, HLA-A, HLA-B, HLA-DMB, HLA-DPA1, HLA-DPB1, HLA-DQA1, HLA-DQA2, HLA-DQB1, HLA-DRB5, HMGB1, HMGN2, HNRNPA1, HNRNPA2B1, HNRNPDL, HNRNPH2, HNRNPM, HNRNPR, HPCAL1, HPD, HSP90AA1, HSP90AB1, HSP90B1, HSPA5, HSPA8, HSPB1, HSPD1, HSPH1, ID3, IER2, IFI16, IFI27, IFI27L2, IFI35, IFI44L, IFI6, IFIT3, IFITM1, IFITM2, IFITM3, IGFBP7, IKZF3, IL16, IL2RG, IQGAP1, IRF7, ISCA2, ISG15, ISG20, ITM2C, JUNB, KDELR1, KGD4, KHDRBS1, KHK, KMT2E, KRT10, KRTCAP2, LAMTOR1, LAMTOR2, LAPTM5, LBH, LBR, LCP1, LDHA, LGALS1, LITAF, LMAN2, LMNA, LMO4, LSM3, LSM4, LSM6, LSM7, LSP1, LUC7L3, LY6E, LY9, MAGED2, MAP1LC3B, MCUB, MDH2, MEAF6, MED10, MED31, MED6, MEF2C, METAP2, METTL8, METTL9, MFF, MGP, MGST1, MICOS10, MICOS13, MICU2, MIEN1, MIOX, MKKS, MKNK2, MLF2, MMP24OS, MNDA, MOB4, MORF4L1, MORF4L2, MRPL14, MRPL20, MRPL21, MRPL22, MRPL33, MRPL42, MRPL48, MRPL52, MRPL54, MRPL55, MRPL57, MRPS16, MRPS18A, MRPS18C, MRPS33, MRPS5, MS4A1, MT-CO2, MT-CO3, MT-CYB, MT-ND2, MT-ND5, MT1E, MT1F, MT1H, MT1X, MT2A, MTIF3, MTLN, MTPN, MTREX, MX1, MX2, MYC, MYL12A, MYL6, MZT2A, N4BP2L2, NAA10, NASP, NAT8, NBDY, NBEAL1, NCBP2, NCF4, NCOA3, NDUFA11, NDUFA6, NDUFAF3, NDUFAF8, NDUFB7, NDUFC2, NDUFS3, NDUFS7, NDUFV1, NEDD8, NEMF, NFE2L2, NFKBIA, NFYB, NGDN, NHLRC3, NHP2, NICOL1, NIN, NKTR, NME2, NOP10, NOP58, NQO2, NR4A1, NR4A2, NSA2, NT5C3A, NUCLEOLIN, OAZ1, OCIAD1, OCIAD2, ORMDL1, OTUB1, P2RX5, P2RY10, PAK2, PAPOLA, PARP10, PCBD1, PDCD7, PDE4B, PDIA3, PDZK1IP1, PEBP1, PFDN1, PFDN2, PFDN5, PFKL, PFN1, PHACTR1, PHF11, PHPT1, PHYKPL, PIGP, PIN1, PIP4P1, PJA2, PLAAT3, PLAC8, PLEKHJ1, PLGRKT, PLPP5, PLSCR1, PMAIP1, PNPT1, PNRC1, PNRC2, POLE4, POLR1H, POLR2G, POLR2I, POLR2K, POLR3GL, POMP, PPA1, PPAN, PPDPF, PPIG, PPM1G, PPP1CA, PPP1R15A, PPP2R5C, PPP4R3A, PRAP1, PRCP, PRDX1, PRDX5, PRMT1, PRP4K, PRPF40A, PRRC2C, PSAP, PSENEN, PSIP1, PSMA3, PSMA5, PSMB3, PSMB6, PSMB8, PSMB9, PSMC3, PSMC5, PSMD13, PSMD4, PSMD6, PSMD8, PSMD9, PSME1, PSME2, PSMG2, PTEN, PTGES3, PTMA, PTMS, PTP4A2, PTPRC, PWP1, PYCARD, RAB10, RAB11A, RAB11FIP1, RAB2A, RAB7A, RAC1, RAD23A, RANBP1, RAP1A, RAP1B, RASGRP2, RBIS, RBM17, RBM23, RBM25, RBM3, RBM39, RBM6, RBX1, REEP5, REX1BD, RGS1, RGS2, RHEB, RHOG, RHOH, RIPOR2, RNASE6, RNASEH2B, RNASEH2C, RNF139, RNF145, RNF213, RNGTT, ROMO1, RPL36A, RPL37, RPL39, RPL4, RPL7L1, RPLP0, RPS12, RPS19BP1, RPS26, RPS4Y1, RRP7A, RSRC2, RTRAF, S100A1, S100A6, SAMD9, SAMD9L, SAR1B, SCAND1, SCIMP, SDCBP, SDHC, SEC11A, SEC14L1, SEC22B, SEC62, SEL1L3, SELENOK, SELENOM, SELENOS, SELENOT, SELL, SEPTIN7, SERBP1, SF1, SF3B5, SHISA5, SINHCAF, SLC25A6, SLC2A3, SLC38A1, SLC39A3, SMAP2, SMDT1, SMIM12, SMIM14, SMIM24, SMIM7, SMU1, SNF8, SNRNP27, SNRNP70, SNRPB, SNRPD3, SNRPE, SNRPG, SNX2, SNX3, SON, SP100, SPAG7, SPCS3, SPP1, SREK1IP1, SRGN, SRI, SRP14, SRP9, SRRM1, SRSF10, SRSF11, SRSF5, SSBP1, SSNA1, SSR3, SSU72, STAT1, STAT3, STK17A, STK4, STOML2, SUB1, SUCLG1, SUMO2, SUMO3, SUPT4H1, SURF1, TAF1D, TAF7, TAGAP, TANK, TAP1, TAPBP, TBC1D10C, TBPL1, TCEA1, TCL1A, TDP2, TGOLN2, TGS1, THOC7, THRAP3, TIAL1, TIMM10, TIMM44, TKT, TLK1, TM2D1, TM9SF2, TMBIM6, TMED10, TMED4, TMEM123, TMEM14B, TMEM14C, TMEM156, TMEM160, TMEM176A, TMEM205, TMEM243, TMEM50A, TMEM59, TMF1, TMSB10, TMUB1, TMX1, TNFSF10, TNRC6B, TPD52, TPM3, TPR, TRA2B, TRAM1, TRAPPC4, TRIM38, TRMT1, TRMT112, TSC22D3, TSLIG1, TSPAN13, TUBA1B, TUBA4A, TUSC2, TXN2, TXNIP, TXNL1, TYMP, TYROBP, TZMP1, U2AF1L4, U2SURP, UAP1, UBALD2, UBB, UBC, UBE2B, UBE2D3, UBE2J1, UBE2L6, UBL5, UBXN1, UBXN4, UFM1, UMOD, UNC50, UQCC3, UQCR10, UQCRB, UQCRC2, UQCRH, USP15, USP16, USP18, VAMP2, VAMP8, VPS28, WAPL, WASF2, WASHC3, WDR1, WIPF1, XAF1, XRCC6, YBX1, YIF1A, YIPF4, YPEL5, YTHDF2, YWHAE, YY1, ZBTB38, ZC3H15, ZCCHC10, ZCRB1, ZFAND1, ZFP36, ZFP36L1, ZNF22, ZNF331, ZNF428, ZNF655, ZNF706, ZNF92, ZNHIT3
Column: CTM2-12-e1010-s009.xlsx-PTdeg_20220519-B_Cell
Caption: Supporting Information  Click here for additional data file

Genes (2117): A1BG, AARD, AATF, ABHD12, ABI3BP, ABRACL, ABRAXAS1, ABT1, ABTB1, ACAA1, ACADSB, ACADVL, ACAP2, ACIN1, ACOT7, ACOX1, ACP1, ACSF2, ACSL4, ACTB, ACTN4, ACVR1B, ADCY3, ADCYAP1, ADD1, ADH5, ADI1, ADORA3, ADPRH, ADRB2, ADSS2, AFG2B, AFG3L2, AFP, AGFG1, AGGF1, AGTRAP, AHCYL1, AHNAK, AIF1L, AIG1, AIP, AK4, AKAP8, AKR1A1, AKR1C3, AKR7A3, AKT2, ALCAM, ALDH1A1, ALDH6A1, ALDH7A1, ALDOA, ALDOB, ALG2, ALG8, ALKBH3, ALKBH7, ALOX5AP, ALS2, AMD1, AMN1, ANAPC1, ANAPC10, ANAPC11, ANAPC16, ANKDD1B, ANKRA2, ANKRD11, ANKRD28, ANKRD44, ANKRD49, ANKRD52, ANKS3, ANP32A, ANP32B, ANPEP, ANTKMT, ANXA1, ANXA2, ANXA5, ANXA7, AP1M2, AP1S1, AP1S3, AP2M1, AP3S1, AP4S1, APBB1IP, APEX1, APH1A, APOL3, APRT, APTX, AREG, ARF4, ARF5, ARF6, ARFGEF1, ARFRP1, ARGLU1, ARHGAP15, ARHGAP17, ARHGAP18, ARHGAP27, ARHGAP42, ARHGDIA, ARHGDIB, ARL1, ARL2, ARL4C, ARL6IP1, ARL6IP4, ARL6IP5, ARLN, ARMCX3, ARPC1B, ARPC2, ARPC3, ARPC4, ARPC5, ARRB1, ARRB2, ARRDC3, ARRDC4, ARSD, ASAH1, ASL, ASRGL1, ASS1, ATAD1, ATF2, ATF3, ATF4, ATF7IP2, ATG12, ATG16L2, ATL1, ATOX1, ATP1A1, ATP5F1B, ATP5F1C, ATP5F1D, ATP5F1E, ATP5IF1, ATP5MC1, ATP5MC2, ATP5MC3, ATP5MG, ATP5MJ, ATP5MK, ATP5PB, ATP5PD, ATP5PF, ATP5PO, ATP6V0B, ATP6V0D1, ATP6V0E1, ATP6V1B2, ATP6V1D, ATP6V1F, ATP6V1G1, ATP7A, ATPAF1, ATRAID, ATXN10, AUP1, AURKAIP1, AZIN1, B4GALT5, BABAM1, BAHCC1, BAX, BAZ1A, BBIP1, BBS4, BCAP31, BCL7A, BCL7B, BCS1L, BEND5, BEX2, BEX4, BFAR, BIRC2, BIRC3, BIVM, BKGD, BLOC1S5, BLTP1, BLTP2, BLTP3B, BLVRA, BLVRB, BMERB1, BMI1, BNIP2, BNIP3L, BORCS6, BPTF, BRD2, BRD3, BRD7, BRF1, BRK1, BSG, BTF3, BTF3L4, BTG1, BTG2, BTK, BTRC, BUD31, BZW1, C11orf58, C12orf57, C12orf75, C14orf119, C15orf61, C16orf54, C18orf32, C19orf53, C1QBP, C1orf35, C1orf56, C2orf76, C3AR1, C4orf33, C5orf15, C5orf22, C6orf62, C8orf33, C8orf76, C9orf78, CA11, CADPS, CALB1, CALB2, CALCOCO1, CALM1, CALM3, CALML3, CALR, CAMLG, CAMTA1, CANX, CAP1, CAPG, CAPN1, CAPN12, CAPN3, CAPZA1, CAPZA2, CARD9, CASP4, CASP6, CATSPER1, CAVIN1, CAVIN2, CAVIN3, CBR1, CBX3, CBY1, CCDC12, CCDC127, CCDC174, CCDC186, CCDC22, CCDC34, CCDC51, CCDC66, CCDC85B, CCDC90B, CCL2, CCL3, CCL4, CCNB1IP1, CCNG1, CCNI, CCNQ, CCP110, CCPG1, CCRL2, CCT4, CD164, CD200R1, CD226, CD300A, CD300C, CD37, CD47, CD48, CD52, CD53, CD59, CD68, CD69, CD74, CD83, CD99, CDC14B, CDC37, CDC37L1, CDC40, CDC42EP3, CDC42SE2, CDIP1, CDK11A, CDK11B, CDK12, CDK20, CDK2AP1, CDKN1A, CDPF1, CEACAM1, CELF2, CEND1, CENPQ, CEP135, CERS4, CERS6, CES2, CETN3, CFAP68, CFDP1, CFL1, CFLAR, CHCHD10, CHCHD7, CHD3, CHD4, CHD9, CHLSN, CHMP1B, CHMP2A, CHMP3, CHMP4A, CHMP4B, CHMP5, CHP1, CHST12, CHST2, CHURC1, CIAO3, CIB1, CIRBP, CISD2, CKS2, CLCN3, CLCN5, CLEC12A, CLIC1, CLN3, CLN5, CLNS1A, CLTA, CLTB, CLTRN, CMA1, CMAS, CMPK1, CMTM6, CNBP, CNIH1, CNOT4, CNOT7, CNP, CNPY2, CNPY3, CNRIP1, COA3, COA8, COBLL1, COL13A1, COL9A2, COMMD10, COMMD7, COPB2, COPE, COPS9, COPZ1, COQ10A, COQ10B, COQ4, COQ5, COQ9, CORO1A, COTL1, COX14, COX20, COX4I1, COX5A, COX6A2, COX6B1, COX6C, COX7A1, COX7A2, COX7A2L, COX7C, COX8A, COXFA4, CPA3, CPM, CPNE1, CPSF7, CPVL, CRBN, CREB1, CREB3L2, CREM, CRIP1, CRIPT, CRTAP, CRYAB, CRYGD, CRYZ, CS, CSAD, CSDE1, CSF1, CSF2, CSF2RB, CSGALNACT2, CSNK2A1, CSNK2B, CST3, CST6, CST7, CSTB, CSTF2T, CTNNA1, CTNNB1, CTNNBL1, CTNND1, CTSB, CTSC, CTSD, CTSG, CUEDC2, CUTA, CWC15, CWC25, CWF19L2, CXCL14, CYB561D2, CYB5A, CYB5R1, CYB5R4, CYCS, CYP3A5, CYS1, CYSLTR1, CZIB, DAD1, DAP, DAP3, DAPL1, DARS1, DAZAP2, DBI, DBNL, DBT, DCAF13, DCTN2, DCTN3, DCTN6, DCTPP1, DDAH1, DDAH2, DDHD1, DDOST, DDX18, DDX24, DDX39A, DDX3X, DDX3Y, DDX46, DDX50, DDX60, DECR1, DEFB1, DEK, DENND4C, DERL2, DGKA, DGKD, DHFR2, DHRS7, DHRS7B, DHRS9, DHX15, DHX29, DHX35, DHX36, DHX9, DIMT1, DIP2A, DLAT, DLD, DMAC1, DMAC2, DMXL2, DNAJA3, DNAJB9, DNAJC19, DNAJC3, DNAJC4, DNAJC8, DNM1L, DNTTIP2, DOCK10, DOCK5, DORIP1, DPF2, DPH7, DPM3, DPY19L1, DR1, DRAP1, DROSHA, DSTN, DTD1, DTNBP1, DTWD1, DUSP1, DUSP10, DUSP15, DUSP2, DUSP23, DUSP28, DUSP3, DUSP6, DUSP9, DUT, DYNC1I2, DYNC2I2, DYNLL1, DYNLT1, DYNLT2B, DYRK4, EAPP, EBPL, ECH1, ECHDC2, ECI1, EDF1, EEF1AKMT1, EEF1B2, EEF1E1, EEF1G, EEF2, EFCAB14, EFHC1, EFHC2, EFHD2, EGR1, EI24, EID1, EIF1, EIF1AD, EIF1AY, EIF1B, EIF2A, EIF2AK2, EIF2S2, EIF2S3, EIF3D, EIF3E, EIF3G, EIF3H, EIF3I, EIF4A1, EIF4E, EIF4E2, EIF4EBP1, EIF4ENIF1, EIF4G2, EIF4H, EIF5, EIF5A, EIF5B, ELAC2, ELF1, ELF4, ELMO1, ELOC, ELP2, EMC10, EMC3, EMC4, EMC7, EMD, EMP3, ENG, ENO1, ENOSF1, ENPP4, ENSA, ENTPD5, EP300, EPRS1, EPS8L2, ERAL1, ERBB2, ERG, ERGIC1, ERGIC2, ERGIC3, ERH, ERLN, ERP29, ERP44, ERV3-1, ESD, ESF1, ESYT1, ETFA, ETFB, ETNK1, ETS2, EVI2A, EVI2B, EWSR1, EXOC6, EXOSC7, EXOSC8, FABP1, FAF1, FAH, FAM107B, FAM120A, FAM133B, FAM151A, FAM162A, FAM177A1, FAM219A, FAM221A, FAM76B, FANCL, FAR1, FARP1, FAU, FBH1, FBL, FBRS, FBXL17, FBXO7, FBXO9, FBXW2, FBXW7, FCER1A, FCER1G, FCGR2A, FCGRT, FDX1, FEM1C, FERMT3, FGFR3, FIBP, FICD, FIS1, FKBP8, FLOT1, FOS, FOSB, FOSL1, FOXP1, FRG1, FTL, FUBP1, FUNDC2, FUS, FUZ, FXR2, FXYD2, FXYD5, FZD3, G3BP2, GABARAPL2, GADD45B, GADD45GIP1, GALC, GALNT1, GALNT6, GAPDH, GATA2, GATAD2B, GBE1, GCA, GCSAML, GDAP2, GDI2, GEMIN6, GFRA3, GGT6, GHITM, GID8, GLRX3, GLS, GLUL, GLYAT, GLYATL1, GM2A, GMFG, GMPR, GNAI3, GNAS, GNB2, GNG5, GNG7, GOLGA2, GOLIM4, GPAA1, GPATCH8, GPR65, GPRC5B, GPSM3, GPT2, GPX1, GPX3, GPX4, GRAP2, GRHPR, GRN, GRSF1, GSK3B, GSTA1, GSTK1, GSTM3, GSTP1, GTF2A2, GTF2F1, GTF2F2, GTF3C6, GUCD1, GUK1, GZF1, H2AC6, H2AJ, H2BC15, H4C3, HADHA, HADHB, HAT1, HAUS1, HAVCR2, HBP1, HCFC1, HCST, HDAC3, HDC, HDDC2, HDGF, HDHD2, HDLBP, HECTD1, HERC1, HES1, HEXB, HHEX, HIGD2A, HINT1, HINT2, HIPK1, HK1, HLA-A, HLA-C, HLA-DRA, HLA-DRB1, HMGB1, HMGB2, HMGN1, HMGN2, HMGN3, HNRNPA0, HNRNPA1, HNRNPA1L2, HNRNPA3, HNRNPC, HNRNPDL, HNRNPF, HNRNPH1, HNRNPH2, HNRNPK, HNRNPM, HNRNPR, HNRNPU, HOOK3, HOXD8, HPGDS, HS1BP3, HSBP1, HSBP1L1, HSD17B10, HSD17B12, HSD17B8, HSDL2, HSP90B1, HSPA1A, HSPA5, HSPA8, HSPA9, HSPB1, HSPD1, HSPE1, HTATIP2, HTRA2, HYOU1, ICAM1, ICAM2, ICE2, IDH3B, IDH3G, IER2, IER3, IFFO2, IFI16, IFI27L2, IFITM2, IFITM3, IFNGR2, IFT20, IFT43, IGBP1, IGFBP7, IK, IKBIP, IKZF1, IL17RB, IL18, IL1RAP, IL27RA, IL32, IL33R, IL4R, ILF2, ILK, IMP3, ING2, ING4, ING5, INO80D, INPP1, INPP5J, INTS3, IP6K2, IQGAP1, IQGAP2, IRAG2, IRF1, IRF2BP2, IRF3, ISCU, ISOC2, ITCH, ITGAX, ITGB1, ITM2A, ITM2C, ITPR1, ITPRID2, ITSN2, IVD, JADE1, JAK1, JARID2, JCHAIN, JKAMP, JOSD2, JTB, JUN, JUNB, KARS1, KAT5, KAT8, KCNAB2, KCNH2, KCNK17, KCNK6, KCTD15, KCTD2, KDM2B, KDM5B, KDM6B, KGD4, KHDRBS1, KHK, KIAA0753, KIDINS220, KIF11, KIF20B, KIF2A, KIT, KLF10, KLF13, KLF2, KLF6, KLHDC2, KLHL12, KLHL20, KLRG1, KMT2E, KNG1, KNOP1, KPNA2, KRAS, KRT19, KRT8, KRTCAP2, KRTCAP3, KTN1, LACC1, LAGE3, LAIR1, LAMP1, LAMTOR1, LAMTOR2, LAMTOR4, LAMTOR5, LAPTM4A, LAPTM4B, LAPTM5, LARP1, LARP1B, LARS1, LASP1, LAT, LAT2, LCP2, LDAF1, LDHA, LDHB, LEO1, LEPR, LEPROTL1, LGALS1, LGALS2, LGALS3, LIF, LIMD2, LIN9, LITAF, LMAN1, LMAN2, LMBRD1, LMO4, LNPEP, LPCAT2, LPXN, LRCH4, LRPAP1, LRRFIP1, LSM1, LSM10, LSM3, LSM4, LSM5, LSM6, LSM7, LSR, LST1, LTC4S, LUC7L2, LUC7L3, LXN, LY6E, LYL1, LYN, LYRM4, M6PR, MACIR, MAD2L1, MAEA, MAFG, MAGED2, MAGIX, MAGOH, MAGOHB, MAML1, MAML2, MANBA, MANF, MAOB, MAP2K1, MAP3K11, MAP3K7, MAP4K5, MAPK14, MAPK1IP1L, MAPKAP1, MAPRE1, MAST4, MAT2B, MBD3, MBD4, MBNL2, MBOAT7, MCCD1, MCL1, MCRIP2, MDH1, MDH2, MDM4, ME2, MEAF6, MECOM, MED10, MED19, MED25, MESD, METAP1, METTL26, METTL3, METTL5, MFN1, MFSD2A, MGST1, MGST3, MIA2, MICOS10, MICOS13, MICU3, MIEN1, MIF, MIIP, MINDY2, MIS18A, MITF, MKRN1, MLEC, MLH3, MLLT10, MLLT3, MLPH, MMGT1, MOB1A, MOB3A, MOB4, MORF4L1, MORF4L2, MORN2, MPDU1, MPLKIP, MPV17, MRPL12, MRPL16, MRPL18, MRPL2, MRPL20, MRPL21, MRPL22, MRPL23, MRPL32, MRPL33, MRPL41, MRPL43, MRPL44, MRPL47, MRPL48, MRPL50, MRPL51, MRPS14, MRPS16, MRPS18C, MRPS21, MRPS25, MRPS28, MRPS33, MRPS5, MRPS6, MRPS7, MRS2, MSI2, MSMO1, MT-ATP6, MT-CO1, MT-CO2, MT-CO3, MT-CYB, MT-ND2, MT-ND3, MT-ND4, MT-ND4L, MT-ND5, MT-ND6, MT1E, MT1F, MT1G, MT1H, MT1X, MTA1, MTCH2, MTDH, MTERF4, MTFP1, MTFR1L, MTG2, MTHFD1, MTIF3, MTLN, MTMR4, MTPN, MTREX, MTRFR, MVB12B, MXD4, MYADM, MYB, MYL12A, MYL12B, MYL5, MYL6, MYLIP, MYO10, MYO5A, NAA10, NAA38, NAAA, NABP1, NACA, NADK2, NAGA, NAP1L1, NAP1L4, NAPEPLD, NARF, NAT8, NAXE, NBDY, NBEAL1, NCF4, NCOA4, NDE1, NDRG1, NDRG2, NDUFA1, NDUFA10, NDUFA12, NDUFA3, NDUFA5, NDUFA7, NDUFA8, NDUFA9, NDUFAB1, NDUFAF3, NDUFAF8, NDUFB1, NDUFB10, NDUFB2, NDUFB4, NDUFB6, NDUFB8, NDUFC1, NDUFC2, NDUFS2, NDUFS5, NDUFS7, NDUFS8, NDUFV2, NEDD8, NEK1, NEU1, NFAT5, NFE2L1, NFE2L2, NFE2L3, NFKB1, NFKBIA, NFS1, NFYA, NHLRC4, NHP2, NIP7, NIPSNAP3A, NIPSNAP3B, NIT1, NME3, NME8, NMT1, NMT2, NOB1, NOM1, NONO, NOP10, NOPCHAP1, NPAT, NPC2, NPM1, NPM3, NR1H2, NR3C1, NR4A1, NR4A2, NREP, NRP2, NRROS, NSA2, NSD1, NSMCE1, NTAN1, NTRK1, NTRK2, NUDC, NUDCD2, NUDT14, NUDT22, NUDT9, NUFIP2, NUP43, NUP50, NUTF2, NXT1, OAZ1, OAZ2, OBI1, OCIAD1, OCIAD2, OGT, ORMDL1, ORMDL2, OSBPL8, OSER1, OSM, OST4, OSTC, OSTF1, OTUB1, OTUD1, OTUD6B, OXA1L, OXR1, P2RX1, P4HB, P4HTM, PA2G4, PAF1, PAFAH1B1, PAH, PAIP2, PAK1, PAK2, PAN3, PAPOLA, PARD3B, PARP1, PARP4, PARPBP, PARVG, PAXX, PBXIP1, PCBP2, PCGF3, PCK1, PCM1, PCNP, PCP4, PDCD4, PDCD5, PDCL, PDE6D, PDHA1, PDHB, PDIA3, PDIA4, PDIA6, PDLIM7, PDRG1, PDSS2, PDXK, PDZK1IP1, PEF1, PEPD, PER1, PET100, PEX39, PFDN2, PFDN6, PFN1, PGAP4, PGAP6, PGK1, PGLS, PGP, PGRMC1, PHACTR2, PHAF1, PHB2, PHF20, PHF3, PHKA2, PHLDA1, PHPT1, PIAS4, PIGL, PIGP, PIGR, PIGX, PIK3R6, PIM3, PIP4P1, PIP4P2, PIP5K1A, PKD2, PKM, PLAAT4, PLAUR, PLD3, PLEKHA2, PLEKHA3, PLEKHA5, PLEKHF2, PLEKHJ1, PLGRKT, PLPBP, PLPP1, PLPP5, PNISR, PNKD, PNN, PNPLA8, PNPO, POGLUT3, POLB, POLD2, POLD3, POLD4, POLR1H, POLR2A, POLR2F, POLR2I, POLR2J, POLR2K, POLR2L, POLR3D, POLR3GL, POMGNT1, POMP, POP5, PPARA, PPCS, PPDPF, PPIA, PPIB, PPID, PPIF, PPIG, PPM1D, PPM1G, PPP1CA, PPP1CB, PPP1CC, PPP1R11, PPP1R15A, PPP1R16B, PPP1R2, PPP1R3E, PPP2R5E, PPP3CA, PPP6R1, PPT1, PPWD1, PRAP1, PRDM2, PRDX1, PRDX5, PRDX6, PRELID1, PREPL, PRIM1, PRKCA, PRKCB, PRKD3, PRMT9, PRNP, PRP4K, PRPS2, PRPSAP2, PRR13, PRRC2C, PSENEN, PSMA1, PSMA2, PSMA4, PSMA5, PSMB1, PSMB10, PSMB4, PSMB5, PSMB6, PSMB7, PSMB9, PSMC1, PSMC2, PSMC3, PSMC5, PSMC6, PSMD4, PSMD5, PSMD7, PSMD8, PSMD9, PSME1, PSMG1, PSMG2, PSMG3, PSPC1, PTDSS1, PTGES3, PTGR1, PTGS1, PTGS2, PTMS, PTPA, PTPN18, PTPN6, PTPN7, PTPN9, PTPRA, PTPRC, PTRH1, PTRHD1, PYCARD, PYM1, QPRT, R3HDM2, RAB11A, RAB11B, RAB11FIP5, RAB13, RAB14, RAB1A, RAB22A, RAB27B, RAB2A, RAB32, RAB33A, RAB39B, RAB4B, RAB5A, RAB5B, RAB5C, RAB7A, RAB8A, RABL2A, RAC2, RACK1, RAD17, RAD21, RANBP1, RANBP2, RAP1B, RARA, RARS1, RASA3, RASGEF1B, RASSF1, RBAK-RBAKDN, RBBP4, RBBP8, RBL2, RBM39, RBM43, RBM8A, RBMX, RBMX2, RBP5, RBX1, RCN2, REEP5, REL, RELCH, RENBP, RER1, REST, RETREG2, REXO4, RFFL, RGS10, RGS17, RGS19, RGS2, RGS5, RHBDD2, RHEB, RHEX, RHOA, RHOBTB3, RHOC, RHOF, RHOG, RHOH, RIC3, RIDA, RLIM, RNASEH2C, RNASET2, RNF114, RNF13, RNF130, RNF138, RNF14, RNF152, RNF166, RNF168, RNF181, RNF186, RNF187, RNF213, RNF34, RNF6, RNPEP, RNPS1, RP9, RPE, RPF2, RPIA, RPL10, RPL11, RPL12, RPL13A, RPL15, RPL17, RPL18, RPL19, RPL21, RPL22, RPL22L1, RPL23A, RPL24, RPL26, RPL27, RPL30, RPL35A, RPL36, RPL36AL, RPL39, RPL5, RPL7, RPL7A, RPL8, RPL9, RPLP0, RPLP1, RPN2, RPP21, RPRD1A, RPS10, RPS13, RPS14, RPS15, RPS18, RPS19BP1, RPS20, RPS21, RPS25, RPS26, RPS27A, RPS29, RPS3A, RPS4Y1, RPS5, RPS8, RPUSD3, RRAGD, RREB1, RSF1, RSL1D1, RSL24D1, RSPRY1, RSRC1, RSRC2, RSRP1, RSU1, RTCB, RTF2, RTL10, RTN3, RTN4, RTRAF, RWDD1, RWDD4, S100A1, S100A10, S100A13, S100A14, S100A2, S100A4, S100Z, SAP18, SAR1A, SART1, SART3, SAT1, SAT2, SATB1, SCAF11, SCAMP1, SCAND1, SCNM1, SCP2, SCPEP1, SDC1, SDCBP, SDCCAG8, SDF2L1, SDHB, SDHD, SDR39U1, SEC13, SEC22C, SEC23A, SEC24C, SEC61A1, SEC61B, SEC62, SEC63, SELENOH, SELENOK, SELENOM, SELENOS, SELENOT, SELENOW, SENP1, SENP7, SEPTIN1, SEPTIN7, SERBP1, SERP1, SERPINB1, SERPINB6, SERPINB9, SERTAD1, SERTAD3, SESN3, SETDB1, SF3A1, SF3B4, SFT2D1, SGK1, SGPP1, SH3BGRL, SH3BGRL3, SH3GL1, SH3GLB1, SH3YL1, SHARPIN, SHCBP1, SHMT1, SHOC2, SIGLEC6, SIL1, SIN3A, SIN3B, SKIL, SKP1, SLC13A3, SLC15A4, SLC16A9, SLC18A2, SLC22A17, SLC22A6, SLC25A1, SLC25A26, SLC25A3, SLC25A38, SLC25A39, SLC25A5, SLC25A53, SLC25A6, SLC27A3, SLC27A5, SLC29A1, SLC2A3, SLC30A4, SLC30A5, SLC35A3, SLC38A2, SLC39A4, SLC3A2, SLC43A2, SLC44A1, SLC45A3, SLC45A4, SLC4A2, SLC61A1, SLC71A2, SLC9B1, SLFN5, SLIRP, SMAP2, SMARCD1, SMARCE1, SMC3, SMDT1, SMG7, SMIM14, SMIM24, SMIM26, SMIM29, SMIM30, SMIM7, SMNDC1, SNAP23, SNAP29, SNAPC5, SNAPIN, SNRPB2, SNRPC, SNRPD1, SNRPD3, SNRPE, SNRPF, SNRPG, SNU13, SNX14, SNX2, SNX3, SNX5, SOCS1, SOCS5, SORD, SOX4, SOX6, SP100, SPACA3, SPAG7, SPATS2L, SPCS1, SPCS3, SPHK1, SPINT2, SPIRE1, SPN, SPNS1, SPP1, SPPL2A, SPRY2, SPSB3, SPTSSA, SREBF2, SREK1, SRFBP1, SRI, SRP14, SRP19, SRP9, SRPRA, SRRM1, SRRM2, SRSF10, SRSF11, SRSF5, SRSF6, SRSF8, SRSF9, SSB, SSBP4, SSR2, SSR3, SSU72, ST13, STAG1, STAG2, STAP1, STARD3, STARD3NL, STAU1, STING1, STK17B, STK25, STK38L, STK4, STMP1, STN1, STOML2, STRAP, STUB1, STXBP6, SUB1, SUMF2, SUMO1, SUPT4H1, SVIP, SWAP70, SYCE1L, SYF2, SYNC, SYNGR2, SYNJ2BP, SYPL1, SYTL2, SYTL3, SZRD1, TAF12, TAF3, TAF7, TAF9, TAF9B, TALDO1, TAOK3, TAP1, TASL, TATDN1, TAX1BP1, TBC1D10C, TBC1D23, TBC1D8B, TBCA, TBCB, TBL2, TCEA1, TCEA2, TCEAL3, TCEAL4, TCEAL8, TCERG1, TCHP, TCP1, TDP2, TDRD3, TECR, TENT5A, TERF2IP, TESPA1, TFDP1, TFG, TFIP11, TGIF1, TGOLN2, THOC1, THOC2, THOC6, THYN1, TICAM1, TIMM10, TIMM10B, TIMM13, TIMM17A, TIMM23, TIMM8B, TIMP1, TIMP3, TINF2, TIPE2, TIPRL, TKT, TLE4, TLK1, TM2D1, TM2D3, TM9SF2, TMA7, TMBIM1, TMBIM4, TMBIM6, TMCO1, TMED10, TMED2, TMED3, TMED7, TMED9, TMEM106C, TMEM11, TMEM115, TMEM125, TMEM126A, TMEM126B, TMEM14C, TMEM154, TMEM160, TMEM167A, TMEM170A, TMEM176A, TMEM176B, TMEM179B, TMEM205, TMEM208, TMEM213, TMEM220, TMEM223, TMEM230, TMEM233, TMEM242, TMEM25, TMEM254, TMEM255B, TMEM256, TMEM258, TMEM273, TMEM50A, TMEM50B, TMEM59, TMEM80, TMEM91, TMEM9B, TMF1, TMSB10, TMSB4X, TMT1A, TMTC3, TNFAIP3, TNFRSF12A, TNFSF10, TNIK, TNIP1, TNIP2, TNPO1, TNRC6B, TNS1, TOM1, TOMM20, TOMM22, TOMM40, TOP2B, TPD52L1, TPI1, TPM3, TPM4, TPR, TPRKB, TPSAB1, TPSB2, TPSD1, TPT1, TRA2A, TRA2B, TRAF3IP3, TRAM1, TRIM38, TRIM62, TRMT1, TRMT112, TRPT1, TRPV2, TSC22D1, TSC22D3, TSPAN14, TSPAN3, TSPYL1, TSPYL2, TSR2, TSTD1, TTC27, TTLL3, TTPAL, TUBA1A, TUBA1B, TUFM, TXN, TXN2, TXNDC12, TXNDC17, TXNIP, TYMP, TYW3, U2AF1L4, U2SURP, UAP1, UBA1, UBA7, UBAC2, UBALD1, UBASH3B, UBB, UBE2A, UBE2B, UBE2D3, UBE2E1, UBE2J1, UBE2J2, UBE2L3, UBE2L6, UBE2Q2, UBL5, UBQLN1, UBQLN2, UBXN7, UCHL1, UCP2, UEVLD, UFC1, UFD1, UFL1, UFM1, UGP2, UGT2B7, UMOD, UNC13D, UPF2, UPF3A, UPP1, UQCC3, UQCC5, UQCR10, UQCR11, UQCRB, UQCRC1, UQCRC2, UQCRFS1, UQCRH, UQCRQ, URGCP, URM1, USP16, USP37, USP45, USP47, USP53, UTP23, UVRAG, UXT, VAMP2, VAMP5, VAMP7, VAPA, VAV1, VAV3, VBP1, VIRMA, VMA21, VMA22, VMP1, VPS13A, VPS25, VPS26B, VPS29, VPS35, VPS37B, VPS4B, VPS51, VWA5A, WAC, WASF2, WASHC3, WBP11, WDFY2, WDR44, WDR45, WDR6, WDR70, WDR77, WDR82, WDR83OS, WFDC2, WHR1, WIPF1, WSB1, WTAP, XPA, XPC, XPO5, XRCC1, YARS2, YBEY, YIF1A, YIF1B, YIPF4, YKT6, YME1L1, YPEL2, YPEL3, YWHAB, YWHAE, YWHAH, YWHAZ, ZCCHC7, ZCCHC9, ZCRB1, ZDHHC12, ZDHHC14, ZEB2, ZFAND1, ZFAND2A, ZFAND5, ZFAND6, ZFP36, ZFP36L1, ZFP36L2, ZFP62, ZFY, ZFYVE21, ZFYVE27, ZHX3, ZMAT5, ZMYM5, ZMYND8, ZNF106, ZNF148, ZNF154, ZNF16, ZNF2, ZNF217, ZNF30, ZNF33A, ZNF34, ZNF414, ZNF451, ZNF487, ZNF544, ZNF562, ZNF581, ZNF593, ZNF654, ZNF677, ZNF736, ZNF75A, ZNF770, ZNF771, ZNF786, ZNF790, ZNF799, ZNF845, ZNG1A, ZNG1F, ZNHIT1, ZRANB2, ZRSR2
Column: CTM2-12-e1010-s009.xlsx-PTdeg_20220519-Mast_Cell
Caption: Supporting Information  Click here for additional data file

Genes (137): ACTB, ACTG1, ACY1, ADAMTS1, ANXA4, ANXA5, APOC1, ARF5, ARF6, BBLN, BHLHE40, BICC1, C12orf75, C1QA, CAPZA2, CCL2, CCL3, CCL3L3, CCL4, CCL4L2, CD24, CD52, CDC42, CFL1, CIRBP, CLDN1, COL18A1, COL4A1, CRIM1, CTSB, CTSD, CXCL2, CXCL8, DTX3L, DUSP23, EGR1, ELP5, EMP3, EPSTI1, FABP5, FCER1G, FOS, GNB2, GNG11, GRN, GUK1, H3-3B, HIF1A, HMGN1, HNRNPA1, HNRNPA1L2, HSD11B1L, IFI27, IFI27L2, IFI35, IFI44, IFI44L, IFI6, IFIT1, IFIT3, IMPDH2, ISG15, LGALS1, LGMN, MAFF, MCRIP1, MGP, MIF, MT1E, MT1M, MT2A, MX1, MYC, NBL1, NFKBIA, NFKBIZ, NME2, NPNT, NRAS, NTN4, PFN1, PLSCR1, POLR2E, PPDPF, PPP1CB, PSAP, PTER, RACK1, RBM3, RPL17, RPL18A, RPL28, RPL39, RPL41, RPLP0, RPS18, RPS19, RPS2, RPS3, RPS9, S100A2, S100A4, S100A6, SAT1, SDCBP, SERPINE2, SLC13A1, SNX7, SOCS3, SOX4, SOX9, SPTBN1, SQSTM1, SRP9, STAT1, STMN1, SUMO2, SYCE1L, TAGLN2, TM4SF18, TMEM123, TMSB4X, TUBA1A, TUBA1B, TUBB, TYROBP, UBD, UGCG, UPP2, UQCRHL, VIM, YBX1, YWHAH, ZFP36, ZFP36L1, ZNF749, ZYX
Column: CTM2-12-e1010-s012.xlsx-Sheet1-PTMA
Caption: NR1H4‐PAH (monocle2 type3 gene) had a binding motif of high confidence (details in Table **S6)**  Supporting Information  Click here for additional data file

Genes (239): ACSM2A, ACSM2B, ADIRF, ADM, AGRN, AGTRAP, AHNAK, AIG1, AKAP12, AKR1C1, ALOX5, ANG, ANXA1, ANXA2, APLP2, APP, AQP1, ARPC1B, ATF3, ATP1A1, ATP1B1, ATP6AP2, ATP6V0B, B2M, BAMBI, BCAM, BSG, BST2, C19orf33, C1QTNF3, C2, C3, CALD1, CALR, CAPG, CAV2, CAVIN3, CCN1, CD151, CD200, CD47, CD59, CD63, CD74, CD81, CD9, CD99, CDH16, CDH6, CEBPD, CFI, CITED2, CLDN3, CLDN4, CLDN7, CLIC1, CLSTN2, CLTRN, CLU, COL4A2, COL6A2, CPM, CRIP2, CSAD, CST3, CTSA, CTSC, CTSL, CTSZ, CXCL1, CXCL14, CYBA, CYP3A5, DAD1, DEFB1, DHRS7, DMKN, DNAJB11, DNAJC1, DPEP1, DUSP1, ELF3, ENO1, EPCAM, ERP29, FARP1, FHL1, FLNA, FOSB, GADD45B, GDF15, GPC4, GSTP1, HP, HSBP1, HSP90AA1, HSP90AB1, HSP90B1, HSPA1A, HSPA5, HSPB1, IER2, IFITM1, IFITM2, IFITM3, IGFBP6, IGFBP7, IL17RB, IL32, IQGAP1, ITGA3, ITGB1, ITGB8, ITM2B, ITM2C, JUN, JUNB, KLF6, KRT18, KRT19, KRT7, KRT8, KRTCAP2, KTN1, LAMP2, LAPTM4A, LCN2, LDB2, LDHA, LEAP2, LEPROT, LGALS3BP, LTF, LY6E, MACF1, MAL, MDK, MESD, MGST1, MGST3, MLXIPL, MMP7, MPHOSPH8, MTDH, MYDGF, MYL12A, MYL6, N4BP2L2, NAT8, NEU1, NICOL1, NNMT, NPC2, PAX8, PDIA3, PDIA4, PDIA6, PIGR, PON2, PPFIBP1, PPIA, PPIB, PPIC, PPP1R15A, PRDX4, PROM1, PSMB9, PTN, PTTG1IP, QPCT, RABAC1, RAC1, RAN, RARRES1, RBM39, RBP4, REG1A, REG1B, REG3G, RETREG1, RHOB, RND3, RNF213, RNPC3, RPL15, RRBP1, S100A10, S100A11, S100A13, SBSPON, SEC62, SELENOM, SELENOS, SERPINA1, SERPING1, SLC22A2, SLC3A1, SLC47A2, SLPI, SOD2, SON, SOST, SPARC, SPATS2L, SPCS2, SPINT2, SPON2, SPP1, SSR4, SYNE2, TACSTD2, THY1, TIMP1, TINAGL1, TMBIM4, TMBIM6, TMCO1, TMED9, TMEM176A, TMEM176B, TMEM205, TMEM50A, TMEM59, TMEM98, TMSB10, TNFRSF12A, TNFSF10, TPM1, TPM4, TRAM1, TSPAN1, TUSC3, TXNIP, TYMP, UBR4, VCAM1, VMP1, WFDC2, ZBTB20
Column: CTM2-12-e1010-s012.xlsx-Sheet1-RPS4X
Caption: NR1H4‐PAH (monocle2 type3 gene) had a binding motif of high confidence (details in Table **S6)**  Supporting Information  Click here for additional data file

Genes (168): ABAT, ABHD14B, ACAA2, ACADM, ACADSB, ACO1, ACOX1, ACSL1, AFP, AFTPH, AGMAT, AGXT, AK3, AK4, ALB, ALDH1B1, ALDH4A1, ALDH6A1, AMD1, ANAPC13, APRT, ASPDH, ASS1, ATOX1, ATP5ME, ATP6V1B2, BBOX1, BIRC2, BZW1, CAPN3, CCNG1, CDH2, CHLSN, CHP1, CLTC, COTL1, CRYZ, CUBN, DAB2, DAO, DAZAP2, DDAH1, DDC, DHRS4, DIO1, DPYS, DYNLL2, DYNLT3, EEF1A1, EEF2, EHHADH, EIF4EBP2, ELOB, FBXL5, FTH1, FTL, GAMT, GATM, GGACT, GLTPD2, GPAT3, GPR160, GPX4, HADH, HIBADH, HIBCH, HMGCS2, HMGN2, HNMT, HSD17B14, IDH1, JCHAIN, KDM3B, KHDRBS1, KIAA1191, LAMTOR3, LYPLAL1, LYRM1, MACROD1, MAP7, MIOX, MOB1A, MSRB1, MT1F, MT1G, MT1H, MT1X, NDUFA3, NECAB2, NPL, NQO2, NR1H4, NREP, NUCLEOLIN, PAH, PANK1, PBLD, PCBP2, PCYT2, PDK2, PFKL, PFN2, PLG, PRDX3, PRODH2, PSAT1, RAB7A, ROMO1, RPL12, RPL13, RPL13A, RPL21, RPL22, RPL26, RPL29, RPL3, RPL31, RPL32, RPL34, RPL35, RPL35A, RPL36, RPL37, RPL37A, RPL38, RPLP1, RPLP2, RPS12, RPS14, RPS15, RPS15A, RPS17, RPS21, RPS24, RPS25, RPS26, RPS27, RPS28, RPS29, RPS3A, RPS8, SCP2, SCRN2, SELENOP, SERF2, SKIL, SLC22A12, SLC22A8, SLC40A1, SLC6A19, SLC7A8, SMIM1, SMIM19, SMS, SPIN1, SPINK2, ST13, SUCLG2, SUSD2, TMA7, TOMM5, TSPAN33, TSPYL1, UQCC5, UQCR11, VAMP7, VAT1, XPNPEP2
Column: CTM2-12-e1010-s012.xlsx-Sheet1-FXYD2
Caption: NR1H4‐PAH (monocle2 type3 gene) had a binding motif of high confidence (details in Table **S6)**  Supporting Information  Click here for additional data file

Paper: PMC9460484 (part 5 of 6)
